Paper: PMC6182872
Gene lists read by software from the paper's tables and supplementary files (Rummagene). Names were converted to human gene symbols, whatever the organism studied; row order is not kept.

Column: 12859_2018_Article_2390.nxml--Protein; 12859_2018_Article_2390.nxml--Ensemble_ID
Caption: In NPInter V**3**  Top 10 ranked proteins for lncRNA HOTAIRM1, XIST and HOTAIRENSG00000087460ENSG00000109320ENSG00000116560ENSG00000090924ENSG00000157227ENSG00000177082ENSG00000092199ENSG00000138326ENSG00000149532ENSG00000116754ENSG00000130513ENSG00000103202ENSG00000155363ENSG00000112531ENSG00000177303ENSG00000136709ENSG00000133884ENSG00000142208ENSG00000106462ENSG00000055917ENSG00000073792ENSG00000005007ENSG00000169564ENSG00000100220ENSG00000122566ENSG00000163877ENSG00000175879
Genes (27): EZH2 PUM2 WDR73 PCBP1 HNRNPA2B1 WDR33 HNRNPC HOXD8 CPSF7 GNAS SNIP1 GDF15 RPS24 PLEKHG2 UPF1 SRSF11 MOV10 RTCB AKT1 IGF2BP2 SFPQ NME4 MMP14 NFKB1 CASKIN2 DPF2 QKI
